Gene lists read by software from the paper's tables and supplementary files (Rummagene). Names were converted to human gene symbols, whatever the organism studied; row order is not kept.

Genes (1061): AASS, ABCA1, ABCB9, ABHD15, ABI3BP, ACACA, ACADSB, ACAT2, ACE, ACKR4, ACOX2, ACP3, ACSL3, ACSS1, ACSS3, ACVRL1, ACYP1, ADAM17, ADAM33, ADAM9, ADAMTS7, ADAMTSL1, ADD3, ADGRA2, ADGRL2, ADORA2B, AGL, AGRN, AHCYL2, AHNAK2, AIG1, ALAD, ALDH1A2, ALDH1L2, ALDH2, ALDH4A1, ALDH6A1, ALDH7A1, ALG1, AMACR, ANAPC1, ANAPC13, ANGEL2, ANGPTL2, ANK2, ANKRD29, ANLN, ANP32E, ANPEP, ANXA11, ANXA4, AOX1, APCDD1, APEX1, APH1B, APOBEC3C, APOD, APOL1, APOL3, APOL6, AQP9, AR, ARHGAP11A, ARHGAP6, ARHGEF3, ARL15, ARL2, ARL4C, ARL6IP1, ARMC9, ARPIN, ARRB1, ASAH1, ASAP3, ASPM, ASS1, ATL1, ATL3, ATP10D, ATP2A3, ATP6V0E2, ATP8B1, ATRX, AURKA, B4GAT1, B9D2, BABAM2, BATF2, BBS9, BCKDHB, BCL9, BCR, BDH1, BDH2, BKGD, BLTP1, BLVRA, BMPER, BNC2, BORA, BORCS7, BRCC3, BRMS1L, BST2, BTBD9, BTN3A1, BTN3A2, BTN3A3, BUB1, BUB1B, C17orf58, C18orf54, C1R, C1RL, C1S, C1orf198, C1orf21, C2CD5, C4orf33, CABYR, CALCOCO2, CALHM5, CAMK2G, CAPN1, CAPNS1, CAPS, CARD10, CARD16, CARD6, CARMIL1, CASP1, CASP10, CASP6, CASP8, CASP9, CAST, CAV1, CAVIN2, CAVIN3, CBR3, CBS, CC2D2A, CCDC15, CCDC152, CCDC18, CCDC25, CCL2, CCN4, CCNB1, CCNB2, CCNF, CCNG1, CCPG1, CD109, CD248, CD46, CD47, CD82, CD83, CDA, CDC14B, CDC25B, CDC42EP4, CDC7, CDCA2, CDCA3, CDCA8, CDH13, CDK1, CDK15, CDKL1, CDKN1A, CDKN2A, CDKN2D, CDS2, CELF2, CEMP1, CEND1, CENPA, CENPE, CENPF, CEP112, CEP126, CEP44, CEP55, CEP57, CEP70, CEP97, CES2, CFAP126, CFAP68, CFH, CHP1, CHST11, CIT, CKAP2, CKAP2L, CKAP5, CLCN3, CLDN11, CLIP3, CLU, CMBL, CMKLR2, CMSS1, CMTM8, CNDP2, CNKSR3, CNNM2, CNR1, COL10A1, COL15A1, COL3A1, COL4A5, COLEC12, COMMD4, COMMD9, COPG2, CORIN, CORO2B, COX14, COX15, CPEB1, CPED1, CPNE3, CPNE8, CPS1, CRABP2, CRAT, CREBL2, CROT, CRYZ, CTSA, CTSB, CTSK, CTSL, CTSO, CTSS, CUEDC1, CYB561A3, CYB5A, CYB5D2, CYFIP2, CYP2R1, CYP2U1, CYP4V2, CYP7B1, DAAM2, DBI, DCLRE1A, DDR2, DDX60, DEPDC1, DEPDC1B, DGAT2, DGCR6, DGLUCY, DHCR24, DHCR7, DHRS1, DHRS4, DHRS4L2, DHTKD1, DHX40, DIAPH2, DIS3L, DLGAP5, DMAC2L, DMC1, DMKN, DNAJC13, DOCK11, DOCK4, DPF3, DPP4, DPYD, DPYSL2, DPYSL3, DRC9, DSEL, DTNBP1, DTX3L, DUSP18, DYNC1H1, DYNC2H1, DYNC2LI1, DYRK4, DZIP3, E2F5, EBF1, ECHDC2, ECT2, EDNRA, EEIG1, EFCAB7, EFEMP1, EFNA5, EFNB1, EGFLAM, EHMT2, EIF2AK2, EIF3C, EIF4E3, ELP4, ENC1, ENDOD1, ENPP5, ENTPD5, EPB41, EPHA4, EPRS1, EPS8L2, EPSTI1, ERAP1, ERG28, ERVMER34-1, ESCO2, ESPL1, ETV1, ETV5, EVC, EVI2A, EVI2B, EXOC4, EXOC6B, F8, FAABTP, FABP3, FABP5, FADS2, FAM111A, FAM13B, FAM171B, FAM217B, FAM229B, FAM50B, FAS, FBLN1, FBXL14, FBXL17, FBXO4, FCRLB, FDXACB1, FDXR, FERMT1, FEZ1, FGGY, FIBIN, FIG4, FJX1, FLOT2, FLT3LG, FLVCR2, FOCAD, FOS, FRRS1, FST, FYCO1, FZD2, FZR1, G6PC3, GALM, GALNT12, GAMT, GAS2L3, GAS7, GASK1B, GATB, GBA1, GDF11, GGT5, GHR, GLE1, GLI3, GLRB, GLT8D2, GLUL, GMDS, GMPR, GNPTAB, GOLM1, GOLPH3L, GPD1L, GPD2, GPM6B, GPNMB, GPSM2, GPX1, GSDME, GSTA4, GSTK1, GSTZ1, GTF2H2, GTF2H5, GTF3A, GTSE1, GUCY1B1, GXYLT1, GYPC, H2AX, H2BC12, H6PD, HACD4, HEG1, HERC6, HEXIM1, HFE, HGF, HIBCH, HINT2, HINT3, HMMR, HNMT, HOXB8, HS2ST1, HSD3B7, HSPA1A, HSPA1B, HSPA4L, HSPB1, HYAL3, HYLS1, IDE, IDH1, IDNK, IDS, IFI16, IFI27, IFI30, IFI35, IFI44L, IFI6, IFIT1, IFIT3, IFITM1, IFITM2, IFITM3, IFT54, IFT74, IFT80, IFT81, IFT88, IGFBP6, IL17RD, IL20RB, IL31RA, IL6ST, IMPACT, INCENP, INPP4B, INTS3, IPO8, IQGAP3, IQSEC2, IRAK1BP1, IRAK4, ISCU, ITGA1, ITGA4, ITGBL1, ITPK1, ITPKA, ITPR2, KAT2B, KCNIP3, KCNK2, KCTD12, KHDRBS3, KIAA0319L, KIAA0513, KIAA0586, KIAA1143, KIAA1217, KIF11, KIF14, KIF15, KIF18A, KIF20A, KIF20B, KIF23, KIF2C, KIF4A, KIFC1, KLF12, KNL1, KPNA2, KREMEN1, KRTAP2-3, L2HGDH, LAMA4, LAMA5, LAMB3, LANCL2, LAP3, LBR, LDLR, LDOC1, LGALS3, LGALS3BP, LGALS9, LHFPL6, LIFR, LIN7A, LIPA, LIPE, LIX1L, LMLN, LMNA, LMNB1, LMO4, LNX1, LOC102724023, LOXL4, LPCAT3, LPIN1, LRBA, LRCH2, LRIG1, LRIG3, LRRC20, LRRC8B, LSS, LTA4H, LTBP1, LUM, LY6E, LYNX1, LYRM7, MACF1, MAGEF1, MAN1A1, MAOA, MAP9, MAPK11, MAPK8IP1, MAPKAPK3, MAPKBP1, MAPRE2, MARCKS, MAST4, MBLAC2, MBP, MCC, MCCC1, MCFD2, MCUB, MDK, MEGF8, MEIS1, MEIS2, MELK, MEPCE, METTL25, METTL4, METTL8, MFAP2, MFAP4, MGME1, MGST2, MID1, MIMS2, MINDY1, MINDY2, MIPEP, MIS18BP1, MKI67, MLH1, MMAB, MMACHC, MME, MMP1, MMP16, MMP17, MND1, MNS1, MOCOS, MORN2, MOXD1, MPC1, MPHOSPH9, MR1, MRE11, MRGPRF, MSI2, MSL3, MSRB1, MSX2, MTHFD1, MTMR4, MVK, MVP, MX1, MX2, MXD3, MXD4, MYLK, MYO18A, NAA38, NAGPA, NAPEPLD, NBN, NBPF1, NBPF3, NCAPD2, NCAPG, NCAPH, NCR3LG1, NCSTN, NDC1, NDC80, NDE1, NDN, NDP, NDRG3, NEFH, NEFM, NEGR1, NEK2, NFIB, NFIX, NFS1, NHLRC3, NIBAN1, NIN, NIPSNAP1, NME3, NMI, NNMT, NNT, NOVA1, NREP, NRP1, NRROS, NT5DC1, NTN4, NTPCR, NTSR1, NUBPL, NUCKS1, NUDT16, NUDT7, NUDT8, NUF2, NUSAP1, NXPE3, OAS1, OAS2, OAS3, OASL, OIP5, OLFM1, OLFML2A, OLFML2B, OLFML3, OMA1, ORAI3, OSBP2, OSBPL3, OXCT1, PAFAH1B3, PALM2AKAP2, PAMR1, PAPPA, PARP1, PARP10, PARP12, PARP14, PARP4, PARP9, PAX9, PBK, PBX1, PBXIP1, PC, PCBD1, PCBD2, PCBP3, PCDH9, PCDHGA12, PCDHGB5, PCDHGC3, PCK2, PCLAF, PCMTD2, PCOLCE, PCYT2, PDCD4, PDE4DIP, PDE7B, PDGFRA, PDGFRB, PDSS2, PEG10, PEX1, PEX11B, PGAP2, PGF, PGPEP1, PGS1, PHF14, PIERCE1, PIF1, PIMREG, PIP4K2B, PKD2, PKN1, PLA2G12A, PLAAT3, PLAAT4, PLAC9, PLAU, PLBD2, PLCXD3, PLEKHA5, PLEKHA8, PLEKHG4, PLEKHH3, PLK1, PLPP3, PLPP6, PLSCR1, PMVK, PNMA8A, PNPLA3, PNPLA4, PNPO, POC1A, POFUT3, POGLUT1, POGLUT3, POLA1, POLR3H, POMGNT2, POMK, POU2F2, PPARG, PPFIBP2, PPP2R3A, PRC1, PRCP, PRDX5, PRIMPOL, PRKAR2B, PRKG1, PRKG2, PROS1, PRR19, PRSS23, PRUNE1, PSAT1, PSD3, PSMB8, PSMB9, PSME1, PSME2, PSPH, PSRC1, PSTPIP2, PTGFR, PTN, PTPN13, PTPRG, PTX3, PUDP, PUS7L, PYCARD, PYGL, QPRT, QTMAN, RAB27A, RAB30, RAB38, RAB7B, RACGAP1, RAD51B, RAD51C, RAET1E, RASD1, RASGRP3, RASL11A, RASSF3, RAVER2, RBBP9, RBFOX2, RBM3, RBM43, RCAN2, RDH5, RECK, RETSAT, RFTN2, RFX5, RGL1, RGS2, RGS4, RHNO1, RIGI, RILPL2, RIN3, RMDN1, RMI2, RNASET2, RNF13, RNF141, RNF157, RNF20, RNF213, RNLS, ROBO1, ROR1, ROR2, RPS6KA2, RRAD, RRM2B, RSRC1, RTP4, RUMY1, RUMY2, S100A16, S100A3, S100A4, S100A6, SACK1D, SAMD9, SAMD9L, SAMHD1, SAP30L, SAPCD2, SARAF, SAV1, SBSN, SCD, SCRN3, SDC1, SDCCAG8, SDSL, SEC11C, SECTM1, SELENBP1, SELENOP, SEMA3A, SEMA5A, SERGEF, SESN1, SGCD, SGMS2, SGO2, SGSH, SH3BGRL, SH3D19, SH3RF3, SHISA5, SHMT1, SHPK, SHTN1, SIAE, SIX1, SKAP2, SLC15A3, SLC16A4, SLC16A7, SLC18B1, SLC1A4, SLC25A12, SLC25A23, SLC30A1, SLC35A5, SLC35E2B, SLC35E3, SLC38A1, SLC39A11, SLC43A3, SLC66A3, SLC67A1, SLC9A7, SLC9A9, SLCO3A1, SLIT2, SLIT3, SMC2, SMIM10, SMIM29, SNN, SNPH, SNTB1, SNTB2, SNX21, SNX29, SOD2, SOX12, SPA17, SPACA9, SPAST, SPATA18, SPATA6, SPC25, SPHK2, SPR, SPRED2, SPTBN1, SQOR, SRBD1, SRD5A3, SREBF1, SRGN, SRSF8, STAMBPL1, STARD5, STAT1, STAT2, STAU2, STIL, STING1, STMN1, STN1, STRADB, STRIP2, STS, STXBP4, SUGCT, SULT1B1, SUMF1, SUOX, SV2A, SVEP1, SVIL, SVIP, SYNE3, SYNGR1, SYT11, SYT7, SYTL2, TAF6L, TAF9B, TAGLN2, TAP1, TBC1D5, TBC1D8, TBCK, TBX18, TCAIM, TCEA2, TCEANC2, TCF4, TCN2, TCTN3, TEC, TENM3, TFDP2, TGFBR2, TGFBR3, THBS2, THBS3, THEM4, THNSL1, THSD1, THSD4, TIMP4, TK2, TKFC, TLDC2, TLN2, TLR4, TM7SF3, TMCC3, TMEFF2, TMEM109, TMEM119, TMEM135, TMEM140, TMEM14A, TMEM171, TMEM218, TMEM245, TMEM255B, TMEM35A, TMEM51, TMEM53, TMEM80, TMEM97, TMOD2, TMPO, TMSB4X, TMT1A, TMT1B, TNFRSF10C, TNFRSF19, TNFRSF21, TNFSF12, TNFSF4, TNS3, TOM1L1, TOP2A, TP53, TP53I11, TP53I3, TPK1, TPMT, TPX2, TRAF3IP2, TRAPPC2L, TRAPPC9, TRIM2, TRIM22, TRIM35, TRIM47, TRIM5, TRIM59, TRIM6, TRIOBP, TSPAN14, TTC13, TTC28, TTC39B, TTK, TTLL1, TTYH3, TUBA1A, TWIST1, TXN2, TYMP, TYMS, UACA, UBA7, UBE2C, UBE2L6, UBFD1, UBXN11, UBXN2B, UNC13B, UQCC1, USP53, VAMP5, VANGL1, VAT1, VCAN, VEPH1, VIT, VMA22, VPS13B, VPS41, VSIR, WARS1, WDR7, WIF1, WNT16, XAF1, XG, XKR8, ZBTB47, ZC4H2, ZCCHC24, ZFP36L2, ZHX1, ZHX3, ZMYND8, ZNF219, ZNF318, ZNF362, ZNF521, ZNF589
Column: rsob170027supp3.xlsx-Up_Regulated_Genes-All_significantly_up_regulated_genes_determined_by_DESeq2_fold_change_greater_than_1_3_going_up_to_an_FPKM_of_at_least_2
Caption: Expression analysis of NANOGNB-responsive genes

Genes (1139): A4GALT, ABCC3, ABCC9, ABHD5, ABL2, ACAA2, ACADVL, ACOT11, ACTG1, ACTN2, ADAM12, ADAM19, ADAMTS1, ADAMTS2, ADAMTS5, ADAMTS6, ADAMTSL5, ADAP1, ADARB1, ADCK5, ADGRE2, ADGRG1, ADNP2, ADPRM, ADRB2, ADTRP, AEBP1, AFAP1L1, AGAP4, AGAP6, AGAP9, AGER, AGMAT, AGO4, AHRR, AJAP1, AK4, AKAP12, AKAP8L, AKIRIN2, AKR1B1, AKR1C1, AKR1C2, AKR1E2, ALAS1, ALCAM, ALDOC, ALPK2, AMMECR1L, AMOTL2, ANGPT1, ANGPTL4, ANKHD1, ANKRD1, ANKRD10, ANKRD12, ANKS3, ANKZF1, ANTXR1, AP5Z1, APBB3, APCDD1L, AREG, ARHGAP24, ARHGAP26, ARHGAP31, ARHGAP32, ARHGEF19, ARHGEF25, ARID4B, ARID5A, ARL5B, ARRDC3, ARRDC4, ASB6, ASNS, ASPHD1, ATF3, ATG16L2, ATG4D, ATOH8, ATOSA, ATOSB, ATP10A, ATP1B1, B3GNT2, B3GNT9, BACH1, BAIAP2L1, BANP, BASP1, BCL6, BCL7A, BEX2, BGN, BIN1, BIRC2, BIRC3, BMAL1, BMP2, BMP6, BNIP3, BRAF, BRD1, BRD2, BRD4, C1orf162, C1orf52, C2CD2L, C3orf52, C5AR2, CABLES1, CAMSAP1, CAPN10, CAPN3, CAPRIN2, CARMIL2, CBARP, CBLB, CBLL1, CCDC142, CCDC174, CCDC59, CCDC71L, CCDC8, CCDC80, CCDC9, CCK, CCL20, CCL5, CCN2, CCNB1IP1, CCNE1, CCNL1, CCNT2, CD274, CD7, CD79A, CDC14A, CDC26, CDC42SE1, CDH11, CDH2, CDH20, CDIP1, CDK5R1, CDKN2AIP, CDYL2, CEACAM19, CEBPG, CEMIP, CENATAC, CEP83, CEP95, CERK, CES1, CH25H, CHAC1, CHD2, CHFR, CHIC2, CHKA, CHMP1B, CHST7, CHTF18, CIART, CITED2, CLASRP, CLCF1, CLCN2, CLDN15, CLEC3B, CLK1, CLK2, CLK4, CMTM4, CNNM4, CNTN3, COL18A1, COL4A1, COL4A2, COL5A1, COL7A1, COMP, CORO2A, CORO7, COXFA4L2, CPEB4, CRADD, CRAMP1, CREB5, CREBRF, CRELD1, CRIM1, CRIP2, CRISPLD2, CRLF1, CRYAB, CRYM, CSF1R, CSGALNACT2, CSRNP1, CSRNP2, CSRP2, CTH, CTHRC1, CTSF, CTU1, CWC22, CWC25, CXCL11, CXCL12, CXCL2, CXCL3, CXCL5, CXCL8, CXXC5, CYGB, CYLD, CYP1A1, CYTH3, DACT3, DAPK3, DAW1, DCBLD1, DCP1A, DCUN1D2, DDIT3, DENND4B, DEPDC7, DGKD, DGKI, DIRAS1, DIRAS3, DIXDC1, DKK1, DKK3, DLG4, DLX2, DMTF1, DNAJA4, DNAJB5, DNAJB9, DNAJC1, DNAJC25, DNM1, DOK4, DOT1L, DPT, DSP, DTX3, DUSP1, DUSP16, DUSP4, DUSP5, DYNLT1, DZIP1L, E2F7, EAF1, EFNB2, EFS, EGR2, EIF4A2, ELFN2, ELL, ELL2, ENAH, ENO2, EPC1, EPHA2, EPHB1, EPHB2, ERBIN, ERCC2, EREG, ERF, ERN1, ERO1B, ERRFI1, ESF1, ESM1, ESYT3, ETS1, ETS2, ETV3, EVA1A, F3, FAM131A, FAM174A, FAM219A, FAP, FBLIM1, FBLN7, FBRSL1, FBXL2, FBXO32, FBXO41, FCHSD2, FERMT2, FEZ2, FGF1, FGF2, FGF7, FGFRL1, FHL3, FHOD3, FICD, FILIP1L, FLCN, FLNC, FLRT2, FLT1, FMN2, FMR1, FNBP1L, FNBP4, FNIP2, FOSB, FOXC2, FOXD1, FOXF1, FOXL1, FOXN2, FOXO1, FOXO3, FOXP4, FRMD3, FRMD4A, FRMD6, FRS2, FSTL3, FUBP1, FURIN, FXR2, FZD7, FZD8, GABARAPL1, GABBR1, GABBR2, GABRE, GADD45A, GADD45B, GAL, GALNT15, GALNT18, GARRE1, GATA2, GATAD2B, GBGT1, GBP5, GCA, GCLC, GDI1, GDNF, GDPD3, GEM, GET4, GLI2, GLIS3, GMEB2, GMIP, GNB3, GNRH1, GOLGA8A, GOLGA8B, GOPC, GORAB, GPAM, GPATCH2, GPCPD1, GPN2, GPR137C, GPR176, GPR68, GPRC5A, GPX3, GPX7, GRB14, GREM2, GRIA3, GRK6, GSE1, GSTM3, GSTM5, GTF2B, GTF2IRD1, GTPBP2, GZF1, H2AC8, H2BC18, H3C4, H4C8, HAPSTR1, HAS2, HBEGF, HCLS1, HDAC5, HDAC9, HDIP1, HECA, HELQ, HERC5, HES1, HES4, HEY1, HIP1, HIPK3, HIVEP2, HMOX1, HOMER2, HOXB9, HR, HRH1, HS3ST2, HS3ST3A1, HS3ST3B1, HSBP1L1, HSD11B1, HSD17B2, HSPB2, HSPB7, HSPBAP1, HTR7, HTRA1, HTRA3, ICAM1, ID1, ID2, ID3, IER2, IER3, IER5L, IFIH1, IFIT2, IFITM10, IFRD1, IGFBP3, IGFBP4, IGFBP7, IGSF9B, IL11, IL13RA2, IL1R2, IL24, IL27RA, IL33R, IL36R, IL6, INAFM1, INHBA, INSYN2B, INTS6, IP6K2, IRAK2, IRGQ, IRS2, IRX1, IRX2, IRX5, ISG20, ISLR, ISYNA1, ITGA5, ITGA6, ITGB3, ITGB5, ITPKC, IVNS1ABP, IWS1, JARID2, JAZF1, JCAD, JMJD1C, JMJD6, JUN, JUNB, KANK1, KANSL1, KANSL1L, KANSL2, KCMF1, KCNC4, KCNG1, KCNJ15, KCNK1, KCNN4, KCNS2, KCTD11, KCTD13, KCTD15, KCTD5, KDM3A, KDM5B, KDM5C, KDM6A, KDM6B, KDM7A, KHDC4, KIF7, KITLG, KLC3, KLC4, KLF10, KLF11, KLF13, KLF15, KLF2, KLF4, KLF7, KLHL11, KLHL17, KLHL24, KLHL26, KLHL28, KMT2B, KMT5B, KRABD5, KRCC1, KRT7, L3MBTL3, LAPTM5, LARP1B, LATS2, LBH, LBHD1, LCAT, LCE1F, LEMD2, LENG8, LETM2, LFNG, LIF, LIMD2, LIME1, LIMK2, LIN37, LIN7B, LINS1, LMCD1, LOC102724594, LOX, LOXL2, LPCAT2, LRIF1, LRP12, LRRC15, LRRC3, LRRC37B, LRRC49, LRRC8A, LRRN3, LRSAM1, LSMEM1, LTBP2, LTK, LY6K, MACIR, MAFF, MAFG, MAFK, MALL, MALT1, MAP1LC3B, MAP1LC3B2, MAP2, MAP2K1, MAP3K2, MAP3K4, MAPK13, MAPK8, MAPK8IP3, MARCKSL1, MC1R, MCOLN1, MDM4, MED26, MEDAG, METTL25B, METTL9, MICAL2, MICU3, MLF1, MLPH, MMP10, MMP12, MMP14, MMP19, MMP3, MNMIP1, MOSPD2, MPP3, MRAS, MRC2, MROH1, MSX1, MT1A, MT1M, MT1X, MTMR11, MTSS1, MUS81, MXD1, MXRA5, MYL9, MYO10, MYSM1, NAB2, NAGS, NAIF1, NAPRT, NARF, NAT9, NAV2, NCK2, NEBL, NECAB3, NEDD4L, NFATC1, NFIL3, NFKB2, NFKBIA, NFKBIB, NFKBIE, NFKBIL1, NFKBIZ, NFYA, NGF, NHERF2, NLRP1, NMB, NOAZFP, NOCT, NOL3, NOTCH3, NPAS1, NPIPA1, NPIPB15, NPIPB4, NPIPB5, NPIPB6, NPR2, NQO1, NR1D1, NR1D2, NR3C1, NR4A1, NRIP3, NSMCE2, NUDT17, NUFIP1, OFD1, OSGIN1, OSGIN2, OTUD3, OTUD7B, P3H2, P4HA1, P4HA2, P4HA3, PABPC1L, PALM2AKAP2, PAN2, PCF11, PCID2, PCOLCE2, PDE8A, PDK1, PDK3, PDLIM4, PDLIM7, PDPN, PDRG1, PELI1, PENK, PER1, PF4, PFKFB3, PFKFB4, PHF1, PHYKPL, PILRB, PINLYP, PIR, PITPNM3, PKIA, PKP1, PLA2G4C, PLCB4, PLEK2, PLEKHF2, PLEKHG2, PLEKHM2, PLEKHN1, PLEKHO1, PLIN2, PLK2, PLOD2, PLPP4, PLXNA2, PLXNA3, PLXNC1, PMAIP1, PMEPA1, PNRC1, PODXL, POFUT2, POLG2, POLM, POMZP3, POP1, POPDC1, POPDC3, PORCN, POTEE, PPM1D, PPP1R13L, PPP1R14C, PPP1R15A, PPP1R3C, PPP3CC, PRH1, PRICKLE2, PRPF39, PRPS1, PRR5L, PRRX2, PRSS3, PSCA, PSD4, PSG2, PSG4, PSG5, PSG9, PSPC1, PTBP2, PTGES, PTGS1, PTGS2, PTK2B, PTPDC1, PTPN1, PTPRF, PTPRJ, PTPRN, PVR, PWWP2A, PXDC1, PXDN, PYROXD1, RAB24, RAB31, RAB40B, RAB5IF, RAMP1, RAPH1, RARA, RASA4B, RB1CC1, RBAK, RBBP6, RBM33, RBM39, RBP4, RCAN1, RELB, RELT, RENBP, RFLNB, RFTN1, RFX1, RFX8, RGL2, RGS20, RHBDD3, RHBDF2, RHOB, RIOK3, RIT1, RLF, RMND5A, RND3, RNF103, RNF175, RNF217, RORA, RP9, RPS28, RPS6KA1, RSAD2, RSRC2, RSRP1, RTL10, RUNX1, RUSC2, RYBP, S1PR1, S1PR3, SACK1G, SALL1, SAMD1, SAMD11, SAT1, SCARF2, SCG5, SCUBE3, SDCBP2, SDE2, SEC14L2, SEMA7A, SERPINB10, SERPINE1, SERTAD1, SERTAD2, SESN2, SETD5, SEZ6L2, SGIP1, SGK1, SH3BP4, SH3BP5L, SH3RF1, SHANK3, SHB, SHISAL1, SHROOM3, SIAH1, SIK3, SIPA1L1, SIRPA, SIRT1, SIRT7, SKIL, SLC15A4, SLC16A3, SLC17A9, SLC19A2, SLC1A1, SLC20A1, SLC22A17, SLC25A25, SLC25A37, SLC26A6, SLC35F2, SLC38A4, SLC3A2, SLC44A2, SLC4A7, SLC66A1, SLC66A2, SLC6A6, SLC6A8, SLC7A11, SLC7A6OS, SLC9A5, SLU7, SMAD6, SMAD7, SMAD9, SMARCD3, SMCO4, SMURF1, SMURF2, SNAI1, SNAI2, SNAPC1, SNX16, SNX30, SNX9, SOCS2, SOWAHC, SOX4, SPAG4, SPDL1, SPHK1, SPIRE1, SPOCD1, SPON1, SPON2, SPRY2, SPRY4, SPRYD3, SRPX2, SRSF7, SS18L1, SSTR1, ST3GAL1, STATH, STC2, STEAP2, STK38L, STMN2, STX3, STX5, STXBP2, STYXL1, SYNE1, SYNPO, SYTL3, TAF1C, TAF1D, TAGLN, TAGLN3, TALDO1, TBC1D2, TBC1D4, TBC1D7, TBKBP1, TBX1, TBX2, TBX21, TCEAL3, TCEAL7, TCIRG1, TDG, TDRKH, TET2, TET3, TFPI2, TFPT, TGFB1, TGFB1I1, TGFBI, TGIF2, THAP1, THAP2, THBS1, THOC6, THUMPD2, TIMM23B, TIMP1, TIMP3, TIPARP, TJAP1, TLR2, TMEM106A, TMEM176A, TMEM176B, TMEM200A, TMEM223, TMEM41B, TMEM91, TNC, TNFAIP3, TNFRSF10D, TNFRSF12A, TNFRSF6B, TNIP1, TOGARAM1, TOM1, TOR4A, TPM1, TPST1, TRAF1, TRIB3, TRNP1, TRPC1, TSC22D1, TSC22D2, TSC22D3, TSHZ3, TSLP, TSPAN13, TSPYL2, TUBA4A, TUFT1, TXNIP, TXNL4B, TXNRD1, TYRO3, UAP1, UAP1L1, UBALD1, UBAP1, UBC, UBOX5, UCN2, UGCG, ULBP1, ULBP2, ULK1, UPP1, USP36, USP37, USPL1, UST, VCPKMT, VDR, VEGFA, VEGFC, VGF, VLDLR, WAC, WASHC1, WDR90, WHAMM, WHR1, WNK4, WNT5B, WTIP, WWC2, YJEFN3, YJU2B, YOD1, YPEL5, YRDC, YTHDC1, YY1AP1, ZBTB17, ZBTB2, ZBTB21, ZBTB43, ZBTB48, ZBTB5, ZC3HAV1, ZCCHC10, ZCCHC14, ZCCHC8, ZFP36L1, ZHX2, ZMIZ1, ZMYM5, ZNF121, ZNF134, ZNF136, ZNF14, ZNF140, ZNF155, ZNF16, ZNF160, ZNF175, ZNF189, ZNF20, ZNF202, ZNF211, ZNF212, ZNF222, ZNF224, ZNF225, ZNF23, ZNF234, ZNF251, ZNF253, ZNF256, ZNF26, ZNF267, ZNF274, ZNF28, ZNF281, ZNF284, ZNF296, ZNF304, ZNF316, ZNF317, ZNF319, ZNF324, ZNF331, ZNF333, ZNF335, ZNF337, ZNF34, ZNF350, ZNF354A, ZNF354B, ZNF383, ZNF408, ZNF410, ZNF415, ZNF416, ZNF419, ZNF431, ZNF432, ZNF433, ZNF44, ZNF440, ZNF441, ZNF444, ZNF461, ZNF469, ZNF473, ZNF485, ZNF501, ZNF502, ZNF503, ZNF506, ZNF513, ZNF528, ZNF529, ZNF536, ZNF550, ZNF557, ZNF558, ZNF567, ZNF582, ZNF583, ZNF585A, ZNF596, ZNF600, ZNF615, ZNF627, ZNF646, ZNF654, ZNF670, ZNF671, ZNF672, ZNF692, ZNF697, ZNF700, ZNF703, ZNF721, ZNF746, ZNF75A, ZNF764, ZNF768, ZNF773, ZNF776, ZNF778, ZNF783, ZNF789, ZNF79, ZNF8, ZNF808, ZNF816, ZNF827, ZNF84, ZNF841, ZNF844, ZNF845, ZNF875, ZNF93, ZNG1F, ZRANB1, ZRSR2, ZSCAN12, ZSCAN21, ZSCAN26, ZSCAN32, ZSCAN9, ZSWIM4, ZSWIM6
Column: rsob170027supp3.xlsx-Down_Regulated_Genes-All_significantly_down_regulated_genes_determined_by_DESeq2_fold_change_greater_than_1_3_going_down_from_an_FPKM_of_at_least_2
Caption: Expression analysis of NANOGNB-responsive genes

Genes (35): A2ML1, ACSM4, AICDA, APOBEC1, C1R, C1RL, C1S, C3AR1, CD163, CD163L1, CLEC4A, CLEC4C, CLEC4D, CLEC4E, CLEC6A, CLSTN3, DPPA3, EMG1, FAM90A1, FOXJ2, GDF3, LPCAT3, M6PR, MFAP5, NANOG, NANOGNB, NECAP1, PEX5, PHB2, PHC1, RBP5, RIMKLB, SLC2A14, SLC2A3, ZNF705A
Column: rsob170027supp2.xlsx-Human_FPKM_Values-Gene
Caption: Expression data for genes around NANOGNB

Genes (26): A2ML1, AICDA, C1R, C1RL, C1S, C3AR1, CD163, CLEC4A, CLEC4D, CLEC6A, CLSTN3, DPPA3, EMG1, FOXJ2, LPCAT3, M6PR, MFAP5, NANOG, NANOGNB, NECAP1, PEX5, PHB2, PHC1, RBP5, RIMKLB, SLC2A3
Column: rsob170027supp2.xlsx-Cow_FPKM_Values-Gene
Caption: Expression data for genes around NANOGNB

Paper: PMC5413911
